Paper: PMC9191533
Source: Rummagene, which extracts columns of genes from supplementary tables. Genes are given as human symbols even where the study used another organism, and not in the table's order.

Column: 12864_2022_8558_MOESM1_ESM.xlsx-ST3-Unnamed_1
Caption: 25 EBV negative (TCGA, http://cancergenome.nih.gov/) accessed through the Cancer Genomic Hub (https://gdc.cancer.gov/) (Supplemental Table S**1**)  Additional file 1
Genes (116): AHNAK2 ALDH3A1 ANPEP APCDD1 ASB2 C6orf58 CA9 CACNA1H CALD1 CALML3 CCL25 CDH17 CEL CES1 CGAS CLCA2 CNN1 COL17A1 CPED1 CRABP2 CRCT1 CRP CSF1R CSTA DEFA5 DES DIXDC1 DKK4 DSG3 EGR2 ENO2 FBLN1 FCGR3A FERMT2 FHL1 FLNA FLNC FN1 FOLR1 FUT3 FUT6 GC GIPC2 GJB6 GPR15LG HBB IGFBP4 IGFL1 IGFL2 IKZF3 IL2RB ITGA7 ITGAX IVL JUP KRT13 KRT14 KRT16 KRT17 KRT19 KRT4 KRT5 KRT6B KRT6C LAMP3 LMOD1 LYNX1 LYPD2 MAGEA12 MED24 MMP7 MT1M MUC17 MUC2 MUCL1 MYLK MYO7B NIBAN1 NKD1 NOTUM PGC PHLDA1 PI3 PKP1 PLRG1 PPIC PPP1R1B PRB2 PRB4 PROM2 REG1A REG1B REG3A RHCG S100A2 S100A7 SAA1 SBSN SERPINB2 SLC6A8 SORBS1 SPIB SPP1 SPRR2D SPRR2E SPRR2F SSX1 STARD3 STRA6 SVIL SYNM TERT TGM1 TGM3 TPD52L1 TPM2

Column: 12864_2022_8558_MOESM1_ESM.xlsx-ST6-Supplementary_Table_6_mirTarRnaSeq_miRNA-mRNA_interelation_analysis_for_4-12hrs_lung_cells_Part_3
Caption: 25 EBV negative (TCGA, http://cancergenome.nih.gov/) accessed through the Cancer Genomic Hub (https://gdc.cancer.gov/) (Supplemental Table S**1**)  Additional file 1
Genes (103): ADD1 APOBEC3G BCL3 BTN3A1 BTN3A3 CD38 CEP350 CHEK1 CNOT4 CREB1 CSF1 CTSH CX3CL1 CXCL10 CXCL9 CYLD DAPK1 DDIT4 DTX3L EIF2AK2 ERAP1 ERBB3 ESCO2 FAS FOXL1 GBP4 HLA-B HLA-DOB HLA-E IFI44L IFIT1 IFIT2 IFIT3 IGF2 IKZF3 IL1R1 IRF1 IRF7 ITGA2 ITGA3 KDM6B KIF11 KLF6 LAMP3 LFNG MAP3K8 MAPK8IP1 MFNG MYL9 MYO1E NDRG1 NFKBIA NLRC5 NOD2 NOTCH2 NPDC1 NT5C3A OAS1 OAS2 OASL PARP14 PAWR PML PRKCA QSOX1 RAB3D RARA RIGI RNF187 RTP4 SAMHD1 SARM1 SEC24D SERINC5 SIX1 SLC7A11 SLFN13 SOX6 SP100 STARD7 SYNGR1 TAP2 TGFBR1 THEMIS2 TNF TNFAIP3 TNFRSF10B TNFRSF1B TNFSF10 TNFSF13B TRAFD1 TRIM14 TRIM21 TRIM22 TRIM31 TRIM38 TRIM5 USP15 VCAM1 XAF1 ZBP1 ZC3H12A ZC3HAV1

Column: 12864_2022_8558_MOESM1_ESM.xlsx-ST7-Supplementary_Table_7_mirTarRnaSeq_miRNA-mRNA_interelation_analysis_for_12-24hrs_lung_cells_Part_3
Caption: 25 EBV negative (TCGA, http://cancergenome.nih.gov/) accessed through the Cancer Genomic Hub (https://gdc.cancer.gov/) (Supplemental Table S**1**)  Additional file 1
Genes (55): ACTR1B AGO1 AHCY ANGPT2 AP2B1 ARHGAP5 ASAH1 BACH2 BCR BST2 BTN3A1 CAV1 CEACAM1 CEBPA CHST4 CSF1 DAG1 GLO1 HGSNAT HLA-C IFIT1 IFIT2 IGF2 IKZF3 IL7R ITGA5 KCNQ3 KIF11 LGALS9 MAFB MBP MKNK2 MLEC MUC4 MYD88 MYO1E NR4A3 PADI2 PIGR PLAC8 PSMA4 SDC1 SERINC5 SERPINA3 SETD5 ST3GAL1 STAT6 THBS1 TMOD3 TRIM22 TRIM25 TRIM44 TYRO3 UBASH3A ZFP36

Column: 12864_2022_8558_MOESM1_ESM.xlsx-ST8-Supplementary_Table_8_mirTarRnaSeq_miRNA-mRNA_interelation_analysis_for_4-24hrs_lung_cells_Part_3
Caption: 25 EBV negative (TCGA, http://cancergenome.nih.gov/) accessed through the Cancer Genomic Hub (https://gdc.cancer.gov/) (Supplemental Table S**1**)  Additional file 1
Genes (264): ABCA10 ABCA6 ABL2 ACHE ACSS3 ACTR1B ADAM20 ADM AFAP1 AGAP1 AGPAT1 AHCY ALS2CL ANGPT2 APOBEC3G APOL3 APOL4 APOL6 ARC ARHGAP5 ARRB1 ARRDC3 ATF3 ATG13 ATP4A B4GALNT2 BBC3 BOC C1S CACNA1I CACNG4 CACTIN CARD8 CASP10 CCBE1 CCDC174 CD34 CD38 CD40 CDC42BPB CEP112 CHDH CHEK2 CLCF1 CLDN4 CLSPN CMPK2 CNNM2 COA3 CORO1C COTL1 CRACDL CREBBP CREG2 CSF1 CUEDC2 CUX1 CX3CL1 CXCL10 CXCL9 CXXC4 DAG1 DCXR DLX2 DND1 DPF1 DPF2 DPYSL4 EBF4 EI24 EIF3A ELOVL3 EMC9 EPHB3 EPSTI1 EXOC3L1 EXOC3L4 FAS FAT2 FGFR1 FLII FLOT2 FOSB FOSL2 FZD1 FZD4 GAS7 GBP4 GDF11 GPR37L1 GPR83 GRIK5 GRIN3A GRK6 HAP1 HELZ2 HLA-DOB HPGD HSD17B2 HSPB8 HYOU1 ID3 ID4 IER2 IFI27 IFIT1 IFIT2 IFNAR1 IGF2 IGSF8 IL10RA IL17D IL18R1 IL22RA1 INS-IGF2 IRF1 IRF7 IST1 ITGA5 ITGAM ITSN1 JAKMIP3 KALRN KCNN1 KCNQ3 KLF2 KLK6 KMO LAMP3 LGALS9 LIF MAFA MAFB MAFF MAP3K8 MAP4K4 MAPT MATN4 MBOAT7 MBTPS1 MDGA1 MED12L MEFV MGLL MICALL1 MLPH MMAB MMD2 MMP24 MT1M MXD4 MYL9 MYLK MYO9A N4BP3 NAA60 NCALD NCOA7 NEU4 NFKBIA NFKBIZ NKAIN1 NLRC5 NLRP3 NOD2 NPTX1 NR4A3 NUDT16 OAF OAS1 OAS2 OASL OLFM3 PATL2 PDCD1LG2 PDP2 PDPR PDXK PDZD2 PHACTR4 PHLDB2 PLA2G4C PLAC8 PLEKHA4 PLEKHB1 PLEKHG7 PNPLA2 PNPO PPM1K PPP1R15A PRDM5 PROX1 PTP4A3 RANBP3 RBPJL RCAN3 RGP1 RIGI RIPOR2 RND1 RPL13 RPL28 RTP4 RUFY4 RUSC1 SAMHD1 SEC16B SETD5 SFSWAP SH2D4B SHFL SIX1 SKIC2 SLC16A9 SLC35C1 SLC44A2 SLC8A2 SLFN5 SNAI1 SNPH SNX17 SNX9 SPAG17 SPOCK2 SPRR3 SSTR2 STARD5 STAT6 SYNPO2 TAF8 TBC1D16 TBX3 TENT5A TENT5C TEX14 TMEM229B TMEM239 TNF TNFRSF9 TNFSF10 TNFSF13B TPD52L2 TPM1 TRAF1 TRIM21 TRIM22 TRIM67 TRPA1 TTC9B TTR UBASH3A UNC5A VASH1 VOPP1 XAF1 ZBTB20 ZC3HAV1 ZEB2 ZFPM2 ZFYVE26 ZNF300 ZNF442 ZNF704 ZNF736

Column: 12864_2022_8558_MOESM1_ESM.xlsx-ST9-Unnamed_1
Caption: 25 EBV negative (TCGA, http://cancergenome.nih.gov/) accessed through the Cancer Genomic Hub (https://gdc.cancer.gov/) (Supplemental Table S**1**)  Additional file 1
Genes (35): APOL3 ARHGAP5 ARRDC3 BCAM CCDC174 COA3 CREBBP CREBL2 DAG1 DBP DOLPP1 EI24 ERGIC3 FYRD1 HPGD IL7R LGALS9 LIN7A NSMCE1 PEX14 PHF7 PHKG2 PLAGL2 POM121 RANBP3 SETD5 SFSWAP SPINT1 SPOCK2 STYX THRA TMEM179B TMEM223 TTC31 ZNF736

Column: 12864_2022_Article_8558.nxml--Gene_Symbol
Caption: at 4 h vs 24 h, and 498 at 12 h vs 24 h.. miR-155-**3**  miRNA-mRNA Interrelation Involving Cytokine Immune Response Genes for 4-12 and 12-24 hours. Immune gene specific mirTarRnaSeq p-value significant predictions (adjusted p < 0.05) with above 169 miRanda binding prediction for part 2 (miRNA-mRNA correlation) with mRNA differentially significantly differentially expressed. Fold change (FC) adjusted p value (padj) are from DESeq2 predictions. Interactions with at least mRNA padj significance are shown. Immune_pathway prediction is through reactome pathway enrichment analysis. mirTarRnaSeq provides the option to choose the type of miRNA-mRNA relationship as demonstrated by Type_Putative_miRNA Regulation. Target scan CSP represents context score percentile (between 50 and 100, where 100 is the highest score possible)GBP4IFNAR1IL10RAIST1ZC3HAV1NLRP3RBPJLTNFSF13BCD38APO3HLA-DOBCD40CSF1TRAF1LIFNFKBIAIFIT2CXCL1HLA-EIFI44LNLRC5OAS1PMLTAP2TRIM22TRIM5LGALS9IL7R
Genes (6): ABL2 HOMER2 LARP1 LONRF2 MAPK1 SSH1

Column: 12864_2022_Article_8558.nxml--Symbol
Genes (27): CD38 CD40 CSF1 CXCL1 GBP4 HLA-DOB HLA-E IFI44L IFIT2 IFNAR1 IL10RA IL7R IST1 LGALS9 LIF NFKBIA NLRC5 NLRP3 OAS1 PML RBPJL TAP2 TNFSF13B TRAF1 TRIM22 TRIM5 ZC3HAV1
